Source: Rummagene, which extracts columns of genes from supplementary tables. Genes are given as human symbols even where the study used another organism, and not in the table's order.

Genes (125): ACD ACYP2 ADAP2 APOE ASB13 ATIC ATM ATP8B4 ATRX BANP BEST4 BRCA1 CDA CEBPA CFAP184 CHD1L CIMAP1A CTC1 DCAF12 DCAF4 DIS3 DKC1 DMRT1 EIF3CL EXOSC10 EXOSC6 EXOSC9 FLI1 GAB4 GATA2 HBB HLA-DMB HSPA4 IKZF1 KBTBD6 KITLG LONP2 MAGEA6 MAGI3 MAP2K2 MAX MCM4 MGA MPHOSPH6 MPHOSPH9 MST1R MUC8 NAF1 NFYC NKX2-3 NOC3L NOL11 OCIAD1 PABPC4 PARD6G PARN PARP1 PEG3 PIK3CB PML POLI POLN POT1 PPP1R36 PPP4R3A PPRC1 PRDM14 PRDM7 PRRC2A PSMB4 PSMC3 RAB2B RFWD3 RPA1 RPA2 RPAP2 RTEL1 SAMHD1 SENP7 SH2B3 SHQ1 SLC16A4 SLC2A9 SLX4 SMARCC1 SMC1B SMC4 SMC6 SMUG1 SPOCD1 SRSF6 SRSF9 STAG3 STK31 TCL1A TEN1 TENT4B TEP1 TERF1 TERF2 TERT TEX9 TGS1 THRB TK1 TNPO3 TRMT1 TRMT61B TYMP TYMS UBE2D2 UNC80 UPK3B USP7 VIPR2 VIRMA WEE1 XPO7 ZC3HC1 ZCCHC8 ZFHX3 ZNF208 ZNF236 ZNF462 ZSCAN5B
Column: 41588_2021_944_MOESM4_ESM.xlsx-Supplementary_Table_1-Unnamed_5
Caption: We used an established quantitative PCR assay to obtain LTL measurements in 472,**1**  Supplementary Tables 1–14

Genes (46): ACD APOE ATAD5 ATM BEST4 CDA CEP70 CFAP184 CHD1L CYB5D1 DCAF12 DCAF4 DIS3 EXOSC10 GAB4 LRRC34 MCM4 MGA MPHOSPH6 MST1R NAF1 NLRC3 NOC3L PARP1 PML POLN PRDM14 PRDM7 PSMB4 RFWD3 RPA1 RTEL1 SENP7 SH2B1 SH2B3 SHQ1 SLC6A18 SLX4 SMC6 SPOCD1 STAG3 TERT TGS1 UPK3B ZC3HC1 ZSCAN5A
Column: 41588_2021_944_MOESM4_ESM.xlsx-Supplementary_Table_4-Unnamed_9; 41588_2021_944_MOESM4_ESM.xlsx-Supplementary_Table_4-Unnamed_10
Caption: We used an established quantitative PCR assay to obtain LTL measurements in 472,**1**  Supplementary Tables 1–14

Genes (44): ACD APOE ATAD5 ATM BEST4 CDA CEP70 CFAP184 CHD1L CYB5D1 DCAF12 DCAF4 DIS3 EXOSC10 GAB4 LRRC34 MCM4 MPHOSPH6 MST1R NAF1 NLRC3 NOC3L PARP1 PML POLN PRDM14 PRDM7 PSMB4 RFWD3 RPA1 SENP7 SH2B1 SH2B3 SHQ1 SLC6A18 SLX4 SMC6 SPOCD1 STAG3 TERT TGS1 UPK3B ZC3HC1 ZSCAN5A
Column: 41588_2021_944_MOESM4_ESM.xlsx-Supplementary_Table_4-Unnamed_79
Caption: We used an established quantitative PCR assay to obtain LTL measurements in 472,**1**  Supplementary Tables 1–14

Genes (242): AARS1 ABCB9 ABHD16A ACAT1 ACD ADAT1 AGPAT1 AP4B1 APOBR APOC1 APOM ARHGAP1 ASPNAT ATIC ATP2A1 ATP6V0B ATP7A ATP8B4 ATRX ATXN2L BBS7 BCL2L15 BEST4 BET1L BRCC3 C2 C4A C4B CAMKV CATSPERB CCDC88C CCHCR1 CCNA2 CDA CDK2AP1 CDK3 CELF1 CFAP184 CFB CHAF1A CHD8 CIMAP1B CLEC18A CLEC18C CLIC1 CLIP1 COG8 CPLX3 CPSF2 CSDE1 CSNK2B CYP2C19 CYSLTR1 DAND5 DDAH2 DDX19B DPY19L4 DTX2 DYNLT4 EIF3C EIF3CL ELMO3 ESYT3 EXOSC6 EXOSC9 F8 FAIM FAM43B FBRSL1 FKBPL FNBP4 FNTB FRYL GATC GEN1 GIPC3 GMPPB GNAT1 GPC2 GPS2 HAS3 HLA-B HLA-C HLA-DMA HLA-E HSD17B8 HSPA4 HYAL1 IFT80 IMPG2 IRF5 JMJD7 KBTBD7 KCNA3 KMT5A KPNA4 LAMTOR4 LAMTOR5 LAT LCAT LONP2 LRRC36 LY6G5C LY6G6F MACF1 MAPKBP1 MAX MCM4 MGA MPHOSPH6 MPND MST1R MTRFR MUC8 MXD4 MYNN NAA38 NAF1 NBEAL2 NDUFA5 NDUFS3 NFATC2IP NFATC3 NFYC NIP7 NLRC3 NOTCH4 NPIPB6 NPIPB7 NPIPB9 NPRL2 NQO1 NUPR1 OCIAD1 OGFOD2 PABPC4 PARD6G PARN PARP1 PDF PDPR PEG3 PIK3CB PINK1 PLA2G4B POGZ POLI POP5 POU5F1 PPP1CB PPT2 PRRC2A PRRT1 PRUNE1 PSAPL1 PSMB10 PSMB4 PSORS1C2 PTPRJ RAB15 RAD51AP2 RAD54B RANBP10 RBM5 RBM6 RIBC2 RIN3 RIPOR1 RNF10 RNF123 RNF166 RNF5 RPA1 RPA2 RPAP1 RPS8 RSRC2 SAMHD1 SBK1 SCO2 SELENBP1 SEMA3F SENP7 SF3B3 SH2B1 SKIC2 SLC12A4 SLC16A4 SLC39A13 SLK SMC1B SMC4 SMC6 SMYD4 SNTB2 SPDYA SPNS1 SRSF9 STAG3 STARD6 STK31 STN1 SULT1A1 SULT1A2 TADA2B TCF19 TEN1 TENT2 TERF2 TEX9 TGS1 TMED6 TMEM68 TMLHE TNPO3 TP53INP1 TRAIP TRAPPC14 TREX1 TRIM59 TRMT61B TRPC3 TSPYL6 TUFM TYMP TYMS UBL4A UBXN6 UPK3B VAC14 VBP1 VIRMA VPS4A WEE1 WWP2 XPO7 ZAR1 ZCCHC8 ZNF236 ZNF257 ZNF462 ZNF676
Column: 41588_2021_944_MOESM4_ESM.xlsx-Supplementary_Table_5-Unnamed_5
Caption: We used an established quantitative PCR assay to obtain LTL measurements in 472,**1**  Supplementary Tables 1–14

Genes (110): ACD ACYP2 ADAP2 AP4B1 APOE ATM ATP8B4 ATXN2 BANP BEST4 CDA CFAP184 CHD1L CIMAP1A DCAF12 DCAF4 DHX30 DIS3 DMRT1 EIF3CL ENOSF1 EVPL EXOSC9 FN1 GAB4 GDI2 HSPA1B HSPA4 IKZF1 IRF5 KITLG LONP2 MAGEA6 MAGT1 MAP2K2 MAX MBP MCM4 MGA MNS1 MON1A MPHOSPH6 MPHOSPH9 MPP1 MTOR MUC8 MXD4 NAA38 NAF1 NFE2 NFYC NOC3L NOL11 OCIAD1 PARD6G PARN PARP1 PARP2 PIK3CB PML POLI POT1 PPRC1 PRDM14 PRDM7 PSMB4 PSMC3 RAB2B RFWD3 RPA2 RPAP2 SAMHD1 SHQ1 SLC16A4 SLC2A9 SLX4 SMC1B SMC4 SMC6 SMYD4 SPOCD1 SRSF6 SRSF9 ST3GAL2 STAG3 STN1 TCL1A TENT2 TERF1 TERF2 TERT THRB TK1 TMEM229A TMEM68 TRMT1 TRMT10C TRMT61B TYMP UBE2D2 UNC80 USP7 VIPR2 VIRMA XPO7 ZC3HC1 ZCCHC8 ZFHX3 ZNF462 ZSCAN5B
Column: 41588_2021_944_MOESM4_ESM.xlsx-Supplementary_Table_6-Unnamed_4
Caption: We used an established quantitative PCR assay to obtain LTL measurements in 472,**1**  Supplementary Tables 1–14

Genes (36): ACD ATAD5 ATM ATRX BRCA1 DIS3 DKC1 EXOSC6 EXOSC9 NAF1 NOLC1 OCIAD1 PARN PARP1 PML POT1 RPA2 RTEL1 SAMHD1 SHQ1 SIAH1 SIRT6 SLX4 SMC1B SMC4 SMC6 STN1 TEN1 TENT4B TERF1 TERF2 TERT TGS1 USP7 ZCCHC10 ZCCHC8
Column: 41588_2021_944_MOESM4_ESM.xlsx-Supplementary_Table_6-Unnamed_5
Caption: We used an established quantitative PCR assay to obtain LTL measurements in 472,**1**  Supplementary Tables 1–14

Genes (34): ACD APOE ATAD5 BEST4 CDA CEP70 CFAP184 CYB5D1 DCAF12 DCAF4 DIS3 EXOSC10 LRRC34 MCM4 MGA MPHOSPH6 MST1R NAF1 PARP1 PML POLN PRDM14 PRDM7 PSMB4 RFWD3 RPA1 SENP7 SH2B1 SH2B3 SHQ1 SMC6 SPOCD1 ZC3HC1 ZSCAN5A
Column: 41588_2021_944_MOESM4_ESM.xlsx-Supplementary_Table_6-Unnamed_7
Caption: We used an established quantitative PCR assay to obtain LTL measurements in 472,**1**  Supplementary Tables 1–14

Genes (91): ACD APOE ATAD5 ATIC ATM ATP8B4 ATRX BEST4 BET1L BRCA1 CDA CEP70 CFAP184 CHD1L CHD8 DCAF12 DCAF4 DIS3 DKC1 EXOSC6 EXOSC9 GAB4 GATC IRF5 KBTBD7 LY6G5C MCM4 MGA MPHOSPH6 MST1R MUC8 NAF1 NBEAL2 NOC3L NOLC1 OCIAD1 PABPC4 PARD6G PARN PARP1 PEG3 PML POLI POLN POT1 PRDM14 PRDM7 PSMB4 RAB15 RFWD3 RNF166 RPA2 RTEL1 RUVBL1 SAMHD1 SENP7 SH2B1 SH2B3 SHQ1 SIAH1 SIRT6 SLC16A4 SLX4 SMC1B SMC4 SMC6 SPOCD1 STAG3 STK31 STN1 TEN1 TENT2 TENT4B TERF1 TERF2 TERT TEX9 TGS1 TSPYL6 TYMS USP7 VIPR2 WEE1 XPO7 ZC3HC1 ZCCHC10 ZCCHC8 ZNF236 ZNF257 ZNF462 ZSCAN5A
Column: 41588_2021_944_MOESM4_ESM.xlsx-Supplementary_Table_6-Unnamed_10
Caption: We used an established quantitative PCR assay to obtain LTL measurements in 472,**1**  Supplementary Tables 1–14

Genes (104): ACD APOE ATAD5 ATIC ATM ATP8B4 ATRX BEST4 BET1L BRCA1 CDA CEP70 CFAP184 CHD1L CHD8 DCAF12 DCAF4 DIS3 DKC1 DMRT1 EXOSC6 EXOSC9 GAB4 GATC GDI2 IKZF1 IRF5 KBTBD7 KITLG LY6G5C MAGEA6 MCM4 MGA MPHOSPH6 MST1R MUC8 NAF1 NBEAL2 NDUFS3 NOC3L NOLC1 OCIAD1 PABPC4 PARD6G PARN PARP1 PEG3 PML POLI POLN POT1 PRDM14 PRDM7 PSMB4 RAB15 RFWD3 RNF166 RPA2 RPAP2 RTEL1 RUVBL1 SAMHD1 SENP7 SH2B1 SH2B3 SHQ1 SIAH1 SIRT6 SLC16A4 SLC2A9 SLX4 SMC1B SMC4 SMC6 SPOCD1 SRSF6 STAG3 STK31 STN1 TEN1 TENT2 TENT4B TERF1 TERF2 TERT TEX9 TGS1 THRB TK1 TSPYL6 TYMS UBE2D2 USP7 VIPR2 WEE1 XPO7 ZC3HC1 ZCCHC10 ZCCHC8 ZFHX3 ZNF236 ZNF257 ZNF462 ZSCAN5A
Column: 41588_2021_944_MOESM4_ESM.xlsx-Supplementary_Table_6-Unnamed_11
Caption: We used an established quantitative PCR assay to obtain LTL measurements in 472,**1**  Supplementary Tables 1–14

Genes (123): ABCB9 ACD APOE ATAD5 ATIC ATM ATP8B4 ATRX BEST4 BET1L BRCA1 CATSPERB CCDC88C CCHCR1 CDA CEP70 CHD1L CHD8 CPSF2 CTC1 DAND5 DCAF12 DCAF4 DIS3 DKC1 DMRT1 EXOSC10 EXOSC6 EXOSC9 GAB4 GATC GDI2 HNRNPA1 IKZF1 IRF5 KITLG KMT5A LY6G5C MCM4 MGA MPHOSPH6 MST1R MTOR NAF1 NBEAL2 NDUFS3 NFYC NOC3L NOLC1 OCIAD1 PABPC4 PARD6G PARN PARP1 PARP2 PEG3 PML POLI POLN POT1 PPP1CB PRDM14 PRDM7 PSMB4 RAB15 RFWD3 RIN3 RNF166 RPA1 RPA2 RPAP2 RTEL1 RUVBL1 SAMHD1 SCO2 SENP7 SH2B1 SH2B3 SHQ1 SIAH1 SIRT6 SLC16A4 SLC2A9 SLX4 SMC1B SMC4 SMC6 SMG6 SMUG1 SPOCD1 SRSF6 STAG3 STK31 STN1 TEN1 TENT2 TENT4B TEP1 TERF1 TERF2 TERT TEX9 TGS1 THRB TK1 TP53 TRMT61B TYMP TYMS UBE2D2 UPK3B VIPR2 WEE1 WRAP53 XPO7 ZC3HC1 ZCCHC10 ZCCHC8 ZFHX3 ZNF236 ZNF257 ZNF462 ZSCAN5A
Column: 41588_2021_944_MOESM4_ESM.xlsx-Supplementary_Table_8-Unnamed_10; 41588_2021_944_MOESM4_ESM.xlsx-Supplementary_Table_8-Unnamed_13
Caption: We used an established quantitative PCR assay to obtain LTL measurements in 472,**1**  Supplementary Tables 1–14

Paper: PMC8492471
